Gene lists read by software from the paper's tables and supplementary files (Rummagene). Names were converted to human gene symbols, whatever the organism studied; row order is not kept.

Genes (33): LBP, LCK, LCMT1, LCN1, LCN2, LCP1, LDHA, LDHAL6B, LDHB, LEPROT, LETM1, LFNG, LGALS1, LGALS3, LGALS3BP, LGALS4, LGALS7, LGALS8, LGALS9, LGR6, LHFPL2, LIF, LIMA1, LIMS1, LIN7A, LIN7C, LMAN1, LMAN2, LMBRD1, LMBRD2, LMNA, LNPEP, P3H1
Column: cas0105-1384-sd1.pdf-39-LAT2
Caption: activities or with difficult functions to categorize. The total protein catalog is available in **Table S1**  Table S1. Unique proteins identified in the Vesiclepedia database

Genes (38): CARMIL1, LOXL2, LOXL4, LPA, LPL, LPO, LRG1, LRP1, LRP1B, LRP2, LRP4, LRP6, LRPPRC, LRRC15, LRRC26, LRRC46, LRRC57, LRRC8C, LRRC8D, LRRFIP2, LRRK2, LRSAM1, LSM12, LSP1, LSR, LTA4H, LTBP1, LTBP2, LTBP3, LTF, LY75, LYAR, LYN, LYPLA1, LYPLA2, LYZ, M6PR, MAGI3
Column: cas0105-1384-sd1.pdf-40-LOC81691
Caption: activities or with difficult functions to categorize. The total protein catalog is available in **Table S1**  Table S1. Unique proteins identified in the Vesiclepedia database

Genes (37): MAL2, MAMDC2, MAN1A1, MAN1A2, MAN2A1, MAN2C1, MAP1A, MAP1LC3B, MAP2K1, MAP2K3, MAP2K6, MAP3K1, MAP4K4, MAP7, MAPK1, MAPK3, MAPRE1, MARCKS, MARCKSL1, MARVELD2, MASP1, MASP2, MAT1A, MBD3, MBD5, MBIP, MBL2, MBLAC2, MC1R, MCAM, MCC, MCM10, MCM7, MCTS1, MDH1, MDH2, ME1
Column: cas0105-1384-sd1.pdf-41-MAGOH
Caption: activities or with difficult functions to categorize. The total protein catalog is available in **Table S1**  Table S1. Unique proteins identified in the Vesiclepedia database

Genes (38): AFDN, MECP2, MED6, MEGF8, MELTF, MEMO1, MEP1A, MEST, METAP2, METRNL, METTL13, MFAP4, MFGE8, MFSD2B, MGAM, MGAT1, MGAT4A, MGLL, MGP, MGRN1, MGST1, MICA, MICOS10, MID2, MIF, MINK1, MITD1, MLANA, MLLT3, MME, MMP1, MMP10, MMP2, MMP24, MMP25, MMP3, MMP7, TMT1B
Column: cas0105-1384-sd1.pdf-42-ME2
Caption: activities or with difficult functions to categorize. The total protein catalog is available in **Table S1**  Table S1. Unique proteins identified in the Vesiclepedia database

Genes (37): MMRN2, MNDA, MOB1A, MOB1B, MOG, MOGS, MOS, MPO, MPST, MPZL1, MPZL2, MRC2, MRI1, MS4A1, MSH6, MSN, MSRA, MTAP, MTCH2, MTHFD1, MTOR, MUC1, MUC13, MUC16, MUC4, MUC5AC, MUC7, MVB12A, MVB12B, MVP, MX1, MXRA5, MXRA8, MYADM, MYCBPAP, PALS1, PWWP3B
Column: cas0105-1384-sd1.pdf-43-MMRN1
Caption: activities or with difficult functions to categorize. The total protein catalog is available in **Table S1**  Table S1. Unique proteins identified in the Vesiclepedia database

Genes (38): MYH11, MYH13, MYH14, MYH3, MYH8, MYH9, MYL12A, MYL12B, MYL6, MYL6B, MYO15A, MYO1B, MYO1C, MYO1D, MYO1E, MYO1F, MYO1G, MYO5B, MYO6, MYOC, MYOF, N4BP2L2, NAA16, NAA50, NACA, NADK2, NAGK, NAGLU, NAMPT, NANS, NAP1L1, NAP1L4, NAPA, NAPEPLD, NAPG, NAPRT, NAPSA, NARS1
Column: cas0105-1384-sd1.pdf-44-MYH10
Caption: activities or with difficult functions to categorize. The total protein catalog is available in **Table S1**  Table S1. Unique proteins identified in the Vesiclepedia database

Genes (38): NCALD, NCAPG, NCCRP1, NCKAP1, NCKAP1L, NCSTN, NDRG1, NDRG2, NDRG3, NDUFB10, NDUFB5, NDUFS1, NDUFS3, NDUFS6, NDUFV1, NDUFV2, NEB, NEBL, NEDD4, NEDD4L, NEDD8, NEFH, NEK10, NEU1, NHLRC2, NID1, NIN, NIPBL, NIT2, NKX6-1, NLE1, NLRP8, NMB, NME1, NME1-NME2, NME2, NMT1, NUCLEOLIN
Column: cas0105-1384-sd1.pdf-45-NBR1
Caption: activities or with difficult functions to categorize. The total protein catalog is available in **Table S1**  Table S1. Unique proteins identified in the Vesiclepedia database

Genes (38): NONO, NOP56, NOTCH1, NOX3, NPC1, NPEPPS, NPHS1, NPHS2, NPLOC4, NPM1, NPNT, NPTN, NQO1, NQO2, NRAS, NRF1, NRG2, NRP1, NSF, NT5C, NT5C3A, NT5C3B, NT5E, NUCB1, NUCB2, NUDCD2, NUDT2, NUDT5, NUDT9, NUP205, NUSAP1, NUTF2, NVL, NXPE4, OAT, OFD1, OGDH, STN1
Column: cas0105-1384-sd1.pdf-46-NOMO1
Caption: activities or with difficult functions to categorize. The total protein catalog is available in **Table S1**  Table S1. Unique proteins identified in the Vesiclepedia database

Genes (38): OLA1, OLFM4, OPLAH, OPRM1, OPTN, OR11L1, OS9, OSBPL1A, OSM, OSTF1, OTC, OTUB1, OTUB2, OXCT1, OXNAD1, OXSR1, OXTR, P2RX4, P4HB, PA2G4, PABPC1, PACSIN2, PACSIN3, PADI2, PADI4, PAFAH1B1, PAFAH1B2, PAFAH1B3, PAGE2, PAH, PAICS, PAM, PAN3, PAPPA, PARD6B, PARK7, PARP10, PARP16
Column: cas0105-1384-sd1.pdf-47-OGT
Caption: activities or with difficult functions to categorize. The total protein catalog is available in **Table S1**  Table S1. Unique proteins identified in the Vesiclepedia database

Genes (38): GATD1, PARVG, PBLD, PC, PCBD1, PCBP1, PCDHA2, PCDHGB5, PCK1, PCK2, PCMT1, PCNA, PCOLCE, PCSK9, PCYOX1, PDCD10, PDCD2, PDCD5, PDCD6, PDCD6IP, PDE12, PDE8A, PDGFA, PDGFC, PDGFRB, PDHB, PDIA2, PDIA3, PDIA4, PDIA6, PDLIM7, PDXK, PDZD2, PDZK1, PDZK1IP1, PEBP1, PECAM1, PEF1
Column: cas0105-1384-sd1.pdf-48-PARP4
Caption: activities or with difficult functions to categorize. The total protein catalog is available in **Table S1**  Table S1. Unique proteins identified in the Vesiclepedia database

Genes (38): JADE2, PEPD, PF4, PFAS, PFKFB3, PFKL, PFKP, PFN1, PFN2, PGAM1, PGAM2, PGAM4, PGD, PGK1, PGK2, PGLS, PGLYRP1, PGLYRP2, PGM1, PGRMC1, PHB1, PHB2, PHF2, PHF8, PHGDH, PHPT1, PI4K2A, PI4K2B, PI4KA, PICALM, PIEZO1, PIGR, PIK3C2A, PIK3C2B, PIK3CA, PILRA, PIP, PIP4K2A
Column: cas0105-1384-sd1.pdf-49-PELO
Caption: activities or with difficult functions to categorize. The total protein catalog is available in **Table S1**  Table S1. Unique proteins identified in the Vesiclepedia database

Genes (38): PKD1, PKD1L3, PKD2, PKHD1, PKLR, PKM, PKN2, PKP3, PLA2G1B, PLAA, PLAC8, PLAT, PLAU, PLCB1, PLCD1, PLCE1, PLCG2, PLD1, PLD2, PLD3, PLEC, PLEK, PLEKHA1, PLEKHA7, PLEKHB2, PLEKHG3, PLG, PLIN2, PLOD1, PLOD2, PLOD3, PLP1, PLP2, PLS1, PLSCR1, PLSCR3, PLTP, PLVAP
Column: cas0105-1384-sd1.pdf-50-PIP4K2C
Caption: activities or with difficult functions to categorize. The total protein catalog is available in **Table S1**  Table S1. Unique proteins identified in the Vesiclepedia database

Genes (36): PLPP1, PLXNB2, PM20D1, PMEL, PMVK, PNKP, PNO1, PNP, PODN, PODXL, POFUT2, POLN, POLR1D, PON1, PON3, POR, POSTN, POT1, POTEI, POTEM, PPA1, PPARG, PPAT, PPFIA2, PPIA, PPIB, PPIC, PPID, PPL, PPM1A, PPM1B, PPM1L, PPME1, PPP1CA, PPP1CB, PPP1CC
Column: cas0105-1384-sd1.pdf-51-PLXNA1
Caption: activities or with difficult functions to categorize. The total protein catalog is available in **Table S1**  Table S1. Unique proteins identified in the Vesiclepedia database

Genes (38): PPP2CA, PPP2R1A, PPP2R1B, PPP2R2B, PPP6C, PRCP, PRDM16, PRDX1, PRDX2, PRDX3, PRDX4, PRDX5, PRDX6, PRELP, PREP, PRG2, PRG4, PRKAA1, PRKACB, PRKAG1, PRKAR1A, PRKAR2A, PRKAR2B, PRKCA, PRKCB, PRKCD, PRKCH, PRKCI, PRKCSH, PRKCZ, PRKDC, PRKRIP1, PRMT1, PRNP, PROM1, PROM2, PROS1, PTPA
Column: cas0105-1384-sd1.pdf-52-PPP1R7
Caption: activities or with difficult functions to categorize. The total protein catalog is available in **Table S1**  Table S1. Unique proteins identified in the Vesiclepedia database

Genes (38): PRPF19, PRPS1, PRPS2, PRPSAP2, PRR4, PRRC2A, PRSS23, PRSS8, PRTN3, PSAP, PSAT1, PSCA, PSEN1, PSENEN, PSMA1, PSMA2, PSMA3, PSMA4, PSMA5, PSMA6, PSMA7, PSMA8, PSMB1, PSMB10, PSMB2, PSMB3, PSMB4, PSMB5, PSMB6, PSMB7, PSMB8, PSMB9, PSMC1, PSMC2, PSMC3, PSMC4, PSMC5, PSMC6
Column: cas0105-1384-sd1.pdf-53-PROZ
Caption: activities or with difficult functions to categorize. The total protein catalog is available in **Table S1**  Table S1. Unique proteins identified in the Vesiclepedia database

Genes (38): CAVIN1, PSMD11, PSMD12, PSMD13, PSMD14, PSMD2, PSMD3, PSMD6, PSMD7, PSMD8, PSMD9, PSME1, PSME2, PSME3, PSMF1, PTBP1, PTER, PTGES3, PTGFRN, PTGR1, PTGS1, PTGS2, PTK7, PTP4A1, PTPN12, PTPN13, PTPN23, PTPN6, PTPN7, PTPRA, PTPRC, PTPRF, PTPRJ, PTPRK, PTPRO, PTRH2, PTTG1IP, PTX3
Column: cas0105-1384-sd1.pdf-54-PSMD1
Caption: activities or with difficult functions to categorize. The total protein catalog is available in **Table S1**  Table S1. Unique proteins identified in the Vesiclepedia database

Genes (37): PXDN, PYGB, PYGL, PZP, QDPR, QPCT, QPCTL, QPRT, QSOX1, RAB10, RAB11A, RAB11B, RAB13, RAB14, RAB15, RAB17, RAB18, RAB19, RAB1A, RAB1B, RAB21, RAB22A, RAB25, RAB27A, RAB27B, RAB2A, RAB31, RAB33B, RAB34, RAB35, RAB39B, RAB3A, RAB3B, RAB3D, RAB3GAP1, RAB43, RAB4A
Column: cas0105-1384-sd1.pdf-55-PURB
Caption: activities or with difficult functions to categorize. The total protein catalog is available in **Table S1**  Table S1. Unique proteins identified in the Vesiclepedia database

Genes (38): RAB29, RAB5A, RAB5B, RAB5C, RAB6A, RAB6B, RAB6C, RAB7A, RAB8A, RAB8B, RAB9A, RABEP1, RAC1, RAC2, RAC3, RACGAP1, RAD21, RALA, RALB, RAN, RANBP17, RANGAP1, RAP1A, RAP1B, RAP1GDS1, RAP2A, RAP2B, RAP2C, RAPGEF3, RARRES1, RARS1, RASA1, RASA4, RB1CC1, RBBP7, RBL2, RBM3, RBP4
Column: cas0105-1384-sd1.pdf-56-RAB4B
Caption: activities or with difficult functions to categorize. The total protein catalog is available in **Table S1**  Table S1. Unique proteins identified in the Vesiclepedia database

Genes (38): RCC2, RCOR2, RDH16, RDH5, RDX, REEP5, REEP6, REG4, RELL1, RELN, RENBP, RER1, RETSAT, RFC1, RFESD, RFFL, RFTN1, RGN, RHAG, RHCG, RHEB, RHOA, RHOB, RHOC, RHOF, RHOG, RMND5A, RNASE2, RNASE3, RNASE7, RNF11, RNF123, RNF213, RNF40, RNH1, RNPEP, ROBO2, ROCK1
Column: cas0105-1384-sd1.pdf-57-RBP5
Caption: activities or with difficult functions to categorize. The total protein catalog is available in **Table S1**  Table S1. Unique proteins identified in the Vesiclepedia database

Genes (38): RP2, RPL10, RPL10A, RPL11, RPL12, RPL13, RPL13A, RPL14, RPL15, RPL17, RPL18, RPL18A, RPL19, RPL21, RPL22, RPL22L1, RPL23, RPL23A, RPL24, RPL26L1, RPL27, RPL27A, RPL28, RPL29, RPL3, RPL30, RPL31, RPL32, RPL34, RPL35, RPL35A, RPL36A, RPL37A, RPL4, RPL5, RPL6, RPL7, RPL7A
Column: cas0105-1384-sd1.pdf-58-ROCK2
Caption: activities or with difficult functions to categorize. The total protein catalog is available in **Table S1**  Table S1. Unique proteins identified in the Vesiclepedia database

Genes (37): RPLP0, RPLP1, RPLP2, RPN1, RPN2, RPS10, RPS11, RPS12, RPS13, RPS14, RPS15, RPS15A, RPS16, RPS18, RPS19, RPS2, RPS20, RPS21, RPS23, RPS24, RPS25, RPS26, RPS27, RPS27A, RPS28, RPS29, RPS3, RPS3A, RPS4X, RPS4Y1, RPS4Y2, RPS5, RPS6, RPS6KA1, RPS7, RPS8, RPS9
Column: cas0105-1384-sd1.pdf-59-RPL8
Caption: activities or with difficult functions to categorize. The total protein catalog is available in **Table S1**  Table S1. Unique proteins identified in the Vesiclepedia database

Genes (37): CNOT9, RRAGA, RRAGC, RRAS, RRAS2, RREB1, RRM1, RSAD2, RSU1, RTCB, RTN4, RUSC2, RUVBL1, RUVBL2, RYR1, S100A10, S100A11, S100A13, S100A14, S100A16, S100A4, S100A6, S100A8, S100A9, S100P, SAA1, SAA2, SAA4, SAMM50, SAR1A, SARDH, SASS6, SAT2, SBSN, SCAMP1, SCAMP2, SCAMP3
Column: cas0105-1384-sd1.pdf-60-RPSA
Caption: activities or with difficult functions to categorize. The total protein catalog is available in **Table S1**  Table S1. Unique proteins identified in the Vesiclepedia database

Genes (37): SCARB2, SCEL, SCFD2, SCGB2A1, SCGB3A1, SCIN, SCN10A, SCN11A, SCPEP1, SCRIB, SCRN2, SCRN3, SDC1, SDC2, SDC4, SDCBP, SDCBP2, SDF4, SDHA, SDHB, SEC13, SEC14L4, SEC23A, SEC31A, SEC61A1, SEC61B, SECTM1, SELENBP1, SELENOP, SELP, SEMA3G, SEMA4B, SEMA5A, SEPTIN9, SERBP1, SERINC1, SERINC2
Column: cas0105-1384-sd1.pdf-61-SCARB1
Caption: activities or with difficult functions to categorize. The total protein catalog is available in **Table S1**  Table S1. Unique proteins identified in the Vesiclepedia database

Genes (38): SERINC5, SERPINA1, SERPINA10, SERPINA3, SERPINA4, SERPINA5, SERPINA7, SERPINB1, SERPINB13, SERPINB3, SERPINB4, SERPINB6, SERPINB9, SERPINC1, SERPIND1, SERPINE1, SERPINE2, SERPINF1, SERPING1, SET, SETD4, SF3B3, SFI1, SFN, SFRP1, SFRP4, SFT2D1, SFT2D2, SFXN1, SFXN3, SH3BGRL, SH3BGRL3, SH3BP4, SH3GLB1, SHANK3, SHMT1, SHMT2, SHROOM2
Column: cas0105-1384-sd1.pdf-62-SERINC3
Caption: activities or with difficult functions to categorize. The total protein catalog is available in **Table S1**  Table S1. Unique proteins identified in the Vesiclepedia database

Genes (38): SIDT2, SIRPA, SIRT2, SIT1, SKIC2, SKP1, SLAIN1, SLAMF1, SLAMF6, SLC10A1, SLC11A2, SLC12A1, SLC12A2, SLC12A3, SLC12A4, SLC12A7, SLC12A9, SLC13A2, SLC13A3, SLC15A2, SLC15A4, SLC16A1, SLC16A10, SLC16A3, SLC1A1, SLC1A3, SLC1A4, SLC1A5, SLC20A1, SLC20A2, SLC22A11, SLC22A12, SLC22A13, SLC22A2, SLC22A5, SLC22A6, SLC22A8, SLC23A1
Column: cas0105-1384-sd1.pdf-63-SIAE
Caption: activities or with difficult functions to categorize. The total protein catalog is available in **Table S1**  Table S1. Unique proteins identified in the Vesiclepedia database

Genes (38): SLC25A10, SLC25A11, SLC25A13, SLC25A21, SLC25A3, SLC25A37, SLC25A4, SLC25A5, SLC25A6, SLC26A11, SLC26A4, SLC26A9, SLC27A2, SLC29A1, SLC29A2, SLC2A1, SLC2A2, SLC2A3, SLC2A4, SLC2A5, SLC30A1, SLC30A10, SLC31A1, SLC34A2, SLC35A2, SLC35F6, SLC36A1, SLC36A2, SLC37A2, SLC38A1, SLC38A2, SLC38A3, SLC38A5, SLC39A1, SLC39A14, SLC39A5, SLC3A1, SLC3A2
Column: cas0105-1384-sd1.pdf-64-SLC25A1
Caption: activities or with difficult functions to categorize. The total protein catalog is available in **Table S1**  Table S1. Unique proteins identified in the Vesiclepedia database

Genes (38): NHERF1, NHERF2, SLC43A1, SLC43A3, SLC44A1, SLC44A2, SLC44A4, SLC46A3, SLC4A1, SLC4A4, SLC4A7, SLC5A1, SLC5A10, SLC5A12, SLC5A2, SLC5A5, SLC5A6, SLC5A8, SLC5A9, SLC6A13, SLC6A14, SLC6A19, SLC6A4, SLC6A9, SLC7A1, SLC7A10, SLC7A5, SLC9A1, SLC9A3, SLCO4C1, SLIT2, SLK, SLPI, SMARCA4, SMC1A, SMC2, SMC3, SMIM22
Column: cas0105-1384-sd1.pdf-65-SLC40A1
Caption: activities or with difficult functions to categorize. The total protein catalog is available in **Table S1**  Table S1. Unique proteins identified in the Vesiclepedia database

Genes (38): MTCL2, SMPDL3B, SMURF1, SNAP23, SNCG, SND1, SNF8, SNRNP200, SNRNP70, SNRPD1, SNRPD2, SNRPE, SNX12, SNX15, SNX18, SNX25, SNX3, SNX33, SNX9, SOD1, SOD2, SOD3, SORD, SORL1, SORT1, SPACA1, SPAG9, SPARC, SPAST, SPCS2, SPCS3, SPEN, SPIDR, SPINK1, SPINT1, SPN, SPNS1, SPOCK1
Column: cas0105-1384-sd1.pdf-66-SMO
Caption: activities or with difficult functions to categorize. The total protein catalog is available in **Table S1**  Table S1. Unique proteins identified in the Vesiclepedia database

Genes (38): SPON2, SPPL2A, SPPL2B, SPR, SPRR3, SPRY1, SPRY4, SPTAN1, SPTBN1, SPTBN4, SQSTM1, SRC, SRGN, SRI, SRM, SRPRA, SRPX2, SRSF2, SRSF3, SSB, SSBP1, SSR3, SSR4, SSRP1, ST13, ST3GAL1, ST3GAL6, ST6GALNAC6, STAM, STAMBP, STARD3, STARD3NL, STAT1, STAU1, STC1, STC2, STEAP3, STIP1
Column: cas0105-1384-sd1.pdf-67-SPOCK2
Caption: activities or with difficult functions to categorize. The total protein catalog is available in **Table S1**  Table S1. Unique proteins identified in the Vesiclepedia database

Genes (38): STK11, STK16, STK24, STMN1, STOM, STOML2, STOML3, STRAP, STRIP1, STUB1, STX11, STX12, STX2, STX3, STX4, STX6, STX7, STX8, STXBP1, STXBP2, STXBP3, STXBP4, SUB1, SUCLA2, SUCNR1, SURF4, SUSD2, SVEP1, SVIP, SYNE1, SYNGR1, SYNGR2, SYNJ1, SYPL1, SYT1, SYT9, SZT2, TAAR2
Column: cas0105-1384-sd1.pdf-68-STK10
Caption: activities or with difficult functions to categorize. The total protein catalog is available in **Table S1**  Table S1. Unique proteins identified in the Vesiclepedia database

Genes (38): ELOB, ELOC, TAGLN, TAGLN2, TALDO1, TAOK1, TAPBP, TARS1, TAS2R60, TAX1BP1, TAX1BP3, TBC1D10A, TBC1D21, TBCA, TBCEL, TC2N, TCIRG1, TCN1, TCP1, TECTA, TEKT3, TENM3, TERF1, TF, TFG, TFPI, TFRC, TGFB1, TGFB2, TGFBI, TGFBR3, TGM1, TGM2, TGM3, TGM4, TGOLN2, THBS1, THBS2
Column: cas0105-1384-sd1.pdf-69-TACSTD2
Caption: activities or with difficult functions to categorize. The total protein catalog is available in **Table S1**  Table S1. Unique proteins identified in the Vesiclepedia database

Genes (38): CEMIP2, CLTRN, PACC1, PEDS1, SLC38A12, THG1L, THOP1, THSD4, THY1, TIAM2, TIMP1, TIMP2, TIMP3, TINAGL1, TJP2, TKT, TLN1, TLR2, TM7SF3, TM9SF2, TM9SF3, TM9SF4, TMBIM1, TMC6, TMC8, TMED10, TMED2, TMED5, TMED7, TMED9, TMEM106B, TMEM109, TMEM127, TMEM132E, TMEM165, TMEM184A, TMEM192, TMEM256
Column: cas0105-1384-sd1.pdf-70-THBS4
Caption: activities or with difficult functions to categorize. The total protein catalog is available in **Table S1**  Table S1. Unique proteins identified in the Vesiclepedia database

Genes (38): CNOT12, PIP4P1, TMEM33, TMEM38A, TMEM47, TMEM50A, TMEM51, TMEM52B, TMEM59, TMEM63A, TMOD2, TMPRSS11B, TMPRSS11D, TMPRSS2, TNC, TNFAIP3, TNFRSF11B, TNFRSF12A, TNFRSF1A, TNFRSF8, TNFSF10, TNFSF12, TNFSF13, TNFSF18, TNIK, TNPO3, TOLLIP, TOM1, TOM1L2, TOMM22, TOMM40, TOR1A, TOR1B, TOR3A, TPBG, TPCN1, TPI1, TPM1
Column: cas0105-1384-sd1.pdf-71-TMEM30A
Caption: activities or with difficult functions to categorize. The total protein catalog is available in **Table S1**  Table S1. Unique proteins identified in the Vesiclepedia database

Genes (37): TPM4, TPP1, TPP2, TPRG1L, TPT1, TRAP1, TRAPPC1, TRAPPC4, TREH, TREM1, TREML2, TRIM23, TRIM25, TRIM40, TRIM41, TRIM58, TRIP10, TRIP13, TRIP4, TRMT10A, TSC2, TSG101, TSN, TSNAX, TSNAXIP1, TSPAN1, TSPAN14, TSPAN15, TSPAN3, TSPAN33, TSPAN4, TSPAN5, TSPAN6, TSPAN8, TSPAN9, TSPO, TST
Column: cas0105-1384-sd1.pdf-72-TPM3
Caption: activities or with difficult functions to categorize. The total protein catalog is available in **Table S1**  Table S1. Unique proteins identified in the Vesiclepedia database

Genes (38): CFAP70, TTC17, TTC38, TTLL12, TTLL3, TTN, TTR, TTYH3, TUBA1A, TUBA1B, TUBA1C, TUBA3C, TUBA3E, TUBA4A, TUBA4B, TUBA8, TUBB, TUBB2A, TUBB2B, TUBB3, TUBB4A, TUBB4B, TUBB6, TUBB8, TUFM, TWF2, TXN, TXNDC16, TXNDC17, TXNDC5, TXNDC8, TXNL1, TYK2, TYRP1, UACA, UBA1, UBA3, UBA5
Column: cas0105-1384-sd1.pdf-73-TSTA3
Caption: activities or with difficult functions to categorize. The total protein catalog is available in **Table S1**  Table S1. Unique proteins identified in the Vesiclepedia database

Genes (38): UBAC1, UBB, UBC, UBD, UBE2G1, UBE2M, UBE2N, UBE2V2, UBL3, UBL4A, UBR4, UBXN6, UCHL3, UEVLD, UFC1, UGDH, UGGT1, UGP2, UGT1A6, UGT1A9, UGT2B15, UGT2B17, ULK3, UMOD, UMPS, UNC13B, UNC13D, UNC45A, UPB1, UPK1A, UPK1B, UPK2, UPK3A, UQCRB, UQCRC1, UQCRC2, UQCRFS1, UQCRQ
Column: cas0105-1384-sd1.pdf-74-UBA52
Caption: activities or with difficult functions to categorize. The total protein catalog is available in **Table S1**  Table S1. Unique proteins identified in the Vesiclepedia database

Genes (38): UROS, USO1, USP14, USP15, USP4, USP5, USP7, USP9X, UTRN, UXS1, VAC14, VAMP1, VAMP3, VAMP5, VAMP7, VAMP8, VANGL1, VAPA, VARS2, VASN, VASP, VAT1, VCAM1, VCAN, VCL, VCP, VDAC1, VDAC2, VDAC3, VEGFC, VIL1, VIM, VMO1, VOPP1, VPS13C, VPS13D, VPS25, VPS26A
Column: cas0105-1384-sd1.pdf-75-UROD
Caption: activities or with difficult functions to categorize. The total protein catalog is available in **Table S1**  Table S1. Unique proteins identified in the Vesiclepedia database

Genes (38): CFAP44, SKIC8, VPS28, VPS29, VPS35, VPS36, VPS37B, VPS37C, VPS37D, VPS45, VPS4A, VPS4B, VTA1, VTI1A, VTN, VWA1, VWA2, VWF, WARS1, WAS, WASF2, WASL, WBP2, WDR1, WDR49, WDR81, WDR91, WIZ, WNT5A, WNT5B, WWP1, WWP2, XDH, XPNPEP1, XPNPEP2, XPO1, XRCC5, XRCC6
Column: cas0105-1384-sd1.pdf-76-VPS26B
Caption: activities or with difficult functions to categorize. The total protein catalog is available in **Table S1**  Table S1. Unique proteins identified in the Vesiclepedia database

Genes (26): TUT4, TUT7, YARS1, YBX1, YES1, YIPF4, YIPF5, YOD1, YWHAB, YWHAE, YWHAG, YWHAH, YWHAQ, YWHAZ, ZBTB4, ZDHHC1, ZG16B, ZMPSTE24, ZNF114, ZNF134, ZNF486, ZNF503, ZNF571, ZNF614, ZNHIT6, ZW10
Column: cas0105-1384-sd1.pdf-77-XYLB
Caption: activities or with difficult functions to categorize. The total protein catalog is available in **Table S1**  Table S1. Unique proteins identified in the Vesiclepedia database

Paper: PMC4454399 (part 2 of 2)
